Gene lists read by software from the paper's tables and supplementary files (Rummagene). Names were converted to human gene symbols, whatever the organism studied; row order is not kept.

Genes (185): AMOT, GJA1, SNX10, AURKA, HOXB7, MICB, KIF18B, KRT10, TFPI2, GFPT2, SVIL, DDAH1, PLEKHA7, TNFRSF12A, ELAVL2, SH3BGR, ZFP36, PIP5K1B, GPR176, SLC1A1, LRRC8C, H4C8, SERPINH1, KAT2B, LPCAT1, STC2, DCBLD2, C12orf75, OAS3, ADA, SYBU, IFI44L, IGF2BP1, TRIM71, EFHC2, LIN28B, DLX2, SLAIN1, PMEPA1, TNFSF9, CLU, CSTB, MNX1, NREP, SCN8A, KCNJ11, CDC6, ASPNAT, ID4, PRDM13, CLEC4F, HOXA9, MYB, COL4A1, CFL2, TTC9, CD276, SLC16A9, CA8, MELK, CDCA8, TGFBR3, FYCO1, RAD51AP1, SYDE2, GJC1, PAX9, RAB11FIP1, PLK1, HOXD8, HOXB8, RAB9B, TSPAN12, FOXC1, KIF23, CACNA2D3, PPP1R12B, TMEM100, MYBL2, PDK4, CLSPN, SPRY4, HOXA5, SALL1, ZIC2, CHPT1, PPP1R9A, TNC, FOS, FOXD1, CA2, LPIN1, FOXA1, PLS1, EN2, OCLN, EFCAB6, PKIA, TSHZ3, SYNM, NR4A2, H3C2, CDKN3, DLX1, CERCAM, MOB3B, NETO2, CEP55, DEPDC1B, E2F7, CDH2, SOBP, IKBIP, ITGA6, SLC16A6, MICAL2, ACTA1, SH3BGRL2, KIF2C, SLC7A2, NR4A1, PPM1L, BASP1, SLC39A14, BIRC5, ANLN, RHEBL1, HOXD13, COL4A2, KIT, FBN1, LY6E, MAML3, NID1, MTBP, CCNE1, DLG2, AGRN, ONECUT2, SPARC, PCDH7, LIFR, HOXA10, SOCS1, SLC35F1, RRAGD, ASB14, IQGAP2, F2R, CELSR3, EYA4, ENPP4, EYA1, IKZF2, ENPP5, VCAN, AGFG2, DUSP5, TRIP13, ZIC5, GATM, MYO5B, EIF5A2, HOXC8, GNA12, FHL1, PTPRD, SLC16A1, EPDR1, STK33, DCBLD1, HMGA2, PTK7, PITX2, SHCBP1, DUSP1, SHROOM3, KIF5C, ULBP2, DYRK1B, SLC16A14, BAMBI, SOX11, RNF157, CPEB3
Column: pone.0216834.s005.docx-0-mRNA
Caption: match DEmiRNAs and DEmRNAs or DElncRNAs. A total of 358 pairs of DEmiRNA-DEmRNA interactions (**S5 Table**)  358 pairs of DEmiRNA-DEmRNA interactions.(DOCX)  Click here for additional data file

Genes (152): EXO1, ST6GALNAC1, DPT, LIPC, SPC24, OTOP2, PRELID3A, ANGPTL3, GFPT2, SLC2A14, IGF2BP3, SYNGR3, PLK1, CCNB2, CDC20, KLF7, ATOH7, E2F7, UMODL1, HOXA1, PHYHIP, KLF15, HOXC12, DMBX1, TGM5, HOGA1, CHRM1, ATP2B3, SLC16A1, SLCO1B1, CIP2A, H2BC12, AUNIP, LIFR, ZNF98, MPC1, CEP55, FHAD1, BUB1, ARHGEF39, KISS1R, MMP13, SOHLH1, GOLGA6L2, DKK1, MTFR2, CKAP2L, GTSF1L, GRIN3B, FST, ICAM5, FCN2, H3C11, EPHA8, USP17L1, H1-3, FUT6, SCN8A, C14orf180, NR4A1, CSAG2, PLAU, NRG3, SPRR2E, KCNJ16, TLCD3B, IGF2BP2, FGA, C7orf33, SLC9A2, CCDC187, CNFN, SPRR2A, TMEM52, CGB5, CD40LG, CCL11, DEPDC1B, KREMEN2, FAM25A, H1-5, WNK4, PKMYT1, ODF4, BIRC5, ABCA4, COLGALT1, CENPA, SYBU, L1CAM, KLHL14, KASH5, PCP4, GLOD5, ZIM3, PLIN4, ZIC2, S100A9, CA9, CCL14, AQP7, CCL17, HPN, MTHFD1L, ADTRP, RDM1, CLU, H3C12, H2AC11, GNG8, HOXC4, MAS1, SLC5A7, VEGFD, IFNG, CIMAP2, NAGS, SSX1, CLDN17, MEIS1, CD200R1L, CYP19A1, TMEM89, NELL2, SP8, IRX4, ETNPPL, MICB, BNC1, TIMP4, ART4, C9orf152, CRCT1, NDC80, KRTAP4-9, FSCN1, TGM7, RNF224, MACROD1, MAL, C11orf87, STC2, CDCP2, PNCK, C14orf39, PRR11, H4C9, IFNL1, SPINK7, KRT84, SPINK6, PFKM
Column: pone.0216834.s004.docx-0-Symbol
Caption: of DERNAs were presented in Fig 4. All survival analysis results were given in **S4 Table**  Survival analyses of DERNAs.(DOCX)  Click here for additional data file

Paper: PMC6541473
